Paper: PMC9089218
Source: Rummagene, which extracts columns of genes from supplementary tables. Genes are given as human symbols even where the study used another organism, and not in the table's order.

Column: CAM4-11-2006-s001.docx-0-Gene
Caption: reference. Each sample test was technically replicated in triplicate. The primers are listed in **Table S1**  Table S1–S4 Figure S1–S3  Click here for additional data file
Genes (5): LYSMD3, LOXL1, TMEM63C, ADAMTS2, COL5A1
